Gene lists read by software from the paper's tables and supplementary files (Rummagene). Names were converted to human gene symbols, whatever the organism studied; row order is not kept.

Genes (11): CD74, RPL23A, IDH1, GMFG, GALM, LAGE3, ATP13A5, RPL26, RPS27A, WSCD1, ACTB
Column: v1.xml-Table_1-geneID

Paper: PMC12911324
